Paper: PMC12661865
Gene lists read by software from the paper's tables and supplementary files (Rummagene). Names were converted to human gene symbols, whatever the organism studied; row order is not kept.

Column: 12912_2025_Article_4103.nxml-Table_2-Participants; 12912_2025_Article_4103.nxml-Table_3-Participants
Genes (10): KRT1 KRT10 KRT14 KRT15 KRT16 KRT3 KRT4 KRT5 KRT7 KRT9
